Paper: PMC9924231 (part 2 of 2)
Source: Rummagene, which extracts columns of genes from supplementary tables. Genes are given as human symbols even where the study used another organism, and not in the table's order.

Column: Table_3.xlsx-RI_Events_Supplemental_Table-geneSymbol
Caption: Click here for additional data file
Genes (288): ATXN2L POLM CDK5RAP3 TARDBP KIFC2 ADAR DSN1 ARL16 COMMD4 FAS MINK1 IDE MRRF FOXRED2 ZSWIM8 HAUS5 U2AF1 CEP350 BSCL2 DDX1 TBC1D20 WDR91 SF3B1 CTC1 SPSB3 ZNF248 PRKRA RPS9 SLC3A2 ATP6AP2 CLK2 FASTK ATAT1 HMGN1 MTCH1 SHMT2 NLK DPP7 LAMB1 MITD1 RHOT2 DPY19L3 DCTN2 BBS1 CREBZF AGPS MANSC1 HEMK2 PRMT5 INTS11 AMPD2 UBE2T NAA40 ARRDC1 PHKG2 FHIP2B NAPA FBRSL1 MTG1 ZNF598 AP1G2 FAM76B NKIRAS2 TAFAZZIN ELP5 NR2C1 TMEM91 DDIT3 U2AF1L4 NIT2 TOP3B AP3B2 CPNE1 SKP2 HDAC6 MED12 RFNG SIGMAR1 FANCA ACADVL YDJC LRPPRC HNRNPM PNISR PIGO ZBED11 NCK1 FAM133B SKIC2 TRPT1 CMTM4 PCNT AKAP8L AREL1 IRAK1 OGT SRSF5 SIRT6 PPP1R35 BLTP1 RPGR STAT2 DXO TRAPPC2L TMEM41B CLCN7 STAMBP SHPRH HMGN2 ITGB1 GORASP1 GRM2 GALT KHDC4 CHD4 NXF1 NUP62 TTC21B XPOT NAPRT IMPDH2 RPLP0 ZNF711 GORAB ATP1A3 CAPRIN2 C8orf33 RAB24 PRMT2 DNAJC19 MBD1 SLC7A6 CLK4 NAPEPLD GGCX GLYR1 BIRC5 PTGR2 SLC75A1 CCDC14 CLK1 FBXO9 SUGP2 ATP5PO SRSF7 SNRPB LUC7L PRP4K VPS28 DFFB ADSL HNRNPA2B1 CHKB SMARCE1 CIRBP SNRPA1 RHBDF2 DDX52 DDX39A GALK1 TUBB6 COQ6 PRPF39 POLG VPS11 ACTN2 HCFC1R1 DDX17 TRA2A ACSL3 BCKDHA TAF1D CENPV RAB3GAP2 TMEM218 RNF44 CEP290 NOP56 DCAF7 NSD1 EXOSC8 COL9A3 EXOSC2 DDX5 FUS IFT27 BRD2 SBF1 WDR73 SRRM1 INTS6L KIF22 IRF3 TBCE NR2C2 FAN1 CDIN1 ITSN1 ABCB6 LZTR1 NONO AK2 STEAP2 CDH8 BPHL HRAS ULK3 RSRC2 NECAP1 JMJD8 RPAIN DPAGT1 LARS1 SEC16A NUP54 COG4 PRR14 CEP170 ERLIN1 DYNC1LI1 ANKRD13B RACK1 RPS15 FTSJ1 SF1 MOK OXSM CIAO3 HNRNPLL GFUS CARS1 AP5Z1 PIGT PHB2 RBM3 ZC3H11A MRPS22 AHI1 RMP64 RBMX KDM6A KRIT1 TRIM41 PTBP2 ANKRD11 FANCI ZSWIM7 CENPT CTNNB1 UVSSA MAU2 COPS6 MRNIP TROAP MIIP EIF3I RAB15 SIPA1L1 GTF3C1 SKIC3 C1orf174 GARS1 CARS2 FAM219B MIF4GD RBM5 UNC119 STK11 ZNF300 GLB1L3 ZNF7 CDK16 POLD2 NELFCD CDK10 PSME2 DLG1 DGAT1 POLR2G TPP1 TTC14 SLAIN2 CTSA TRO ACD POMGNT1 ADAM9 PFDN5

Column: Table_3.xlsx-MXE_Events_Supplemental_Table-geneSymbol
Caption: Click here for additional data file
Genes (67): TTC3 IMMP1L ANXA2 FASTKD4 VPS13B MOSMO MAPK14 NDUFAF6 ALG3 WDR90 TRMT2B MANBAL DNM2 NDUFAF5 DMTF1 CCDC171 ARPP19 COL9A3 PALB2 TMEM126B CCDC14 RBM39 C2CD5 SPG7 RAD54L SPTLC1 CREM DLG1 PIGF TTLL3 CASK KATNIP RHOT1 KCTD17 RPS19 IVNS1ABP DGUOK TANGO2 NRXN2 CSTPP1 KIFC3 NBPF9 PPIA DALRD3 SLC37A4 TAF1D IGHMBP2 DPY19L3 RELCH FAM13A SRSF11 OSBPL9 DGKZ SLC25A26 SIPA1L1 HAUS2 MRPS18C MED15 NOP56 ATXN3 KRIT1 DCAF6 MTA1 MAP4K4 HNRNPDL UBAP2 ABI1

Column: Table_3.xlsx-A3SS_Events_Supplemental_Table-geneSymbol
Caption: Click here for additional data file
Genes (123): NOSIP ARHGEF1 POMGNT1 PIGO C5orf22 POLG SUPT20H CARS1 ANKRD13D ARAP1 ACSL3 RFC2 TRA2A INTS11 DLG1 TMEM91 TJAP1 NECAP1 DRC4 AMPD2 USP33 HMGN1 EIF5A MANEAL SF1 MAN1B1 LRP8 EXOSC8 TASOR SMPD1 HSPB1 LARS1 EMC9 MTFR1L GALT ZNF106 XRN1 SBF1 SUGP2 CDH8 PIH1D1 CELF5 SRRT TAF1D FBXW2 TMEM138 POLM PHB2 DDX5 TRPT1 SART3 MED17 PAF1 LAS1L GAS2L1 FNBP1 DPH5 DXO KDM6A PRRC2B SCYL1 CCNL2 AP3B2 MMP17 TAFAZZIN AKAP8L GATD1 ERCC8 NABP1 FAS FAM13A AARS1 HTT TSLIG1 KIF22 CEP126 TPP1 FAM133B CTNND1 SREK1 TAB3 ELF2 ATXN2L RBM6 ACSL4 CCDC150 SDAD1 RSRP1 GFUS ARHGEF9 MRPS5 D2HGDH CTNNB1 PPP1R9B DDIT3 RPS6KB2 WDR91 KHDC4 TARDBP TUBGCP6 TMEM94 STRN4 DPH1 CENPV C1orf35 HNRNPA2B1 RHOT2 RBM39 MPDU1 TONSL ALKBH1 GORASP1 POLD2 STARD3 TOE1 ACD SF3B1 ZDHHC17 ACTN2 PEG3 OFD1 ABCC5 IRAK1

Column: Table_3.xlsx-A5SS_Events_Supplemental_Table-geneSymbol
Caption: Click here for additional data file
Genes (138): PMS2 DAPK1 FIGNL1 RFNG TTC19 TMEM208 RALGAPA1 CLEC16A ANGEL2 PNISR PRMT5 RMND1 USP8 CEP170 CLCC1 OGT PCF11 POLM POMGNT1 ATP11B ZZEF1 FKBP10 SFSWAP CCNL1 RHOT2 STRN4 MCM8 ALMS1 PRRT2 TRMT9B TRO POP5 PTBP2 CCDC14 GTF3C1 PNPLA2 MRPL55 PPIL2 GORAB DPM1 ZC3HAV1 FAS TSPAN4 HEXD PIGT NECAP1 APRT HEXA SMG7 RWDD2B METTL23 HMGN1 HNRNPA1 ACTR1B PHC2 AMPD2 LIN54 WDR73 STAMBP TPP2 GRK2 HPS1 MAN1B1 AKAP8L PANK2 EIF3I HNRNPA2B1 PCNT FUZ BACE2 C1orf35 PCBP4 MIIP IQCB1 NOP56 FAHD2A SOX6 PAIP1 POLD2 CPSF7 SGO1 PPP2R2A CD46 WTAP ATXN2L BICD1 TYK2 PPIA SAT2 NTMT1 GMPR2 RETSAT PRP4K HSF1 EXOSC2 EXOSC8 LETMD1 AP1G2 QTRT1 BTAF1 MTCH1 CTC1 RARS2 DDX3X ACD BIRC5 MIB2 DUS3L FBXW2 HMBS CLASRP AP4M1 EIF4G2 RNF220 KLC1 PARL NDUFC1 HDAC6 LARP7 TBC1D20 KCNN1 CTNND1 ABHD11 LIAS KIF2A WDR90 MSH5 CARS2 AGK TARDBP XPO1 GDAP1 FBL NUP98 OGFOD2 RPS6KB2 MATR3 RELL2

Column: Table_5.xlsx-SE_Events_TranscriptLevel_Suppl-geneSymbol
Caption: Click here for additional data file
Genes (851): SLC33A2 DDX42 FBRSL1 LOXL2 PIGS GINS3 MSRA LIAS CENATAC ZNF205 MSANTD7 ZNF274 ZNF207 MATK SLC25A40 PILRB G3BP2 ANKLE2 ARHGEF9 CABIN1 NUMB GINS1 RAPGEF1 ARHGEF25 SGCB RNFT1 NOL8 GLT8D1 PCBP4 CENPX BCLAF1 SCRIB EIF4A2 RAP1GAP ABLIM1 MFF PIGT RPS6KB1 TAPBP STK39 PI4KB CEP57L1 COX20 TMEM70 CNOT2 NASP ST7 SAE1 IRAK1 PRKAR1A PRMT7 SPOUT1 IARS1 SLC16A11 ARFRP1 SNRNP70 MKNK2 DCAF6 RAN ZNF142 ADNP KIFC3 PARPBP EHBP1 LDB2 TYK2 ORMDL1 RBM5 PITPNC1 SETD4 RECQL4 GMIP SMAD4 AAAS SLC15A4 APLP2 XPA YPEL5 DECR2 ABI1 XRCC2 ERLIN2 CBLB RUBCNL THAP5 MSANTD2 BIRC5 PPP2R2D ZC3H11A VEZT KIF13A CSTPP1 HDAC6 WIZ PKM PPP1R12C TRPT1 ADGRL1 UBXN6 ZDHHC8 ETFDH VCF1 RDH13 RNASET2 CENPU FYN PPP2R3C ST6GALNAC4 CERS5 RIC1 RNASEH2C AP1G1 TAF1C PACRGL SUDS3 CLK4 SLC25A14 ARHGAP12 GIPC1 RELL2 ADRM1 DLG4 DROSHA ATXN7L1 ZMYND8 CASP3 ZNRD2 SUGP2 MFHAS1 LAMB1 TNRC6A ATXN2 DOCK7 ZNF598 KTN1 CASK SLC45A4 PCM1 NENF HECTD2 HNRNPDL DPYSL4 DTYMK MTSS1 PAPOLA FANCE LTAP1 FDXR COA8 BCL2L12 PPRC1 DPH7 MKNK1 ARID4B ARAP1 HIRIP3 NAP1L4 SETD2 GALT RAB34 NEK3 MRPL48 HEXD TMPO TUBGCP6 APH1A MCCC2 RHOQ EIF2D HR IMMP1L MRPS18C MRPL55 PINX1 ITSN1 TRAPPC2 MACROH2A1 PCNX3 PET100 MAN2C1 CROCC NTHL1 SELENON PTCD3 ABHD17A UBA3 WDR54 PPIP5K2 KLHL17 MXD4 ABHD6 EPB41L1 ECPAS PLEC AGO1 PLEKHM2 R3HDM4 POM121 ATXN3 SMG7 XXYLT1 MAP3K4 CUX1 POC1B EGFL7 CAMLG FAS METTL23 NFIC FAM13A SLC12A9 DGCR6L EIF3I DLGAP5 MED15 HCFC1 ADAM15 AKR1A1 GAPVD1 NPRL3 TEX30 LMO3 WARS2 RBMXL1 CHCHD7 ETNK1 MAPK9 MRPS25 SRSF6 KIF27 CRYZ SRRM1 EHBP1L1 CACNA1H SCML1 C1orf52 UBTF EXO1 CCDC88C U2AF1 ANGEL2 ALS2 PTGR2 NDOR1 ATP9B TMEM126B NEURL4 KANSL3 GPATCH8 RIF1 SUN1 KBTBD3 NFKBIE ARRB2 GORAB DNAJB6 CTC1 AKT3 ERI3 HNRNPA3 ZNF134 AP1G2 TMEM94 NCOR2 MBTD1 TRIT1 UTS2B SEC61A2 ZNF883 IQCB1 COASY KCTD17 POMGNT1 AKT1 HNRNPA1 STAU2 HDIP1 TELO2 HARS2 EIF6 YY1AP1 TRA2B MGRN1 SIX5 SLMAP SMARCA1 ELMO2 DCAKD TTLL5 DGUOK ABHD11 SREK1 POLB AURKB TRABD AGTPBP1 FLCN TIA1 IRF3 GFM2 TMEM214 AKR7A2 PTBP1 CEP170 PGAP1 RBPJ TSEN15 YKT6 TCF25 PUS3 USF2 PUM2 GPSM2 NT5C3B CGGBP1 SLAIN2 GIGYF2 RAPH1 IP6K1 SEPTIN10 PLD3 ARFGAP1 SF1 PKD1 SUV39H2 ITGAE GPC2 ANKRD26 PHTF2 CMC2 WNK1 ECSIT ADGRB2 RUBCN SLC37A4 E2F1 MCRIP1 USP54 UBXN2B UBAP2 PTRH2 ITGA5 DCLRE1B CPNE7 CEP290 RSRP1 ZNF397 SIPA1L1 MECP2 HOXD10 TMEM129 EVL MBTPS1 NECAP1 RAB11FIP3 DYNC1LI2 FANCB ACTR1B DOLPP1 CWF19L1 ACTR1A CHFR PPHLN1 LRRCC1 TMEM87B PPP1R12B IVNS1ABP NAA16 STRADA CAPN7 NMRAL1 TPTE2 STIM2 RHBDD2 ZNF589 ENTR1 PPP1R2 ZMPSTE24 MTFR1L CCDC77 REEP4 TSFM CD46 WDR27 ACIN1 UGGT1 TANK HRAS TBC1D17 ZC3H18 BCAR1 RTKN PPIH ABCB6 MAPT TMEM141 CCDC92 BPTF MYO19 GUK1 MAP2K2 BLOC1S6 WDR53 BDH1 ZFYVE19 LRRC23 ENTPD6 PRR14 NSD1 MYO5A CTNND1 DDX27 MED16 MPDU1 MELK EEF1D MTRR EZH2 ZNF213 DPM1 PBDC1 IMPDH1 PPP1R37 AKAP8L TRIP11 STK40 HAGH BTBD2 UCHL1 FBXO9 CIAO3 ZNF138 SLC25A39 CENPV ARIH2 NFIB ATAT1 RESF1 MARK3 URI1 SH3BP2 TRIM65 PTPMT1 HM13 PIEZO1 BAG6 RPAP1 ING3 RNF40 MIDN CENPA ALG11 ERP29 VHL KMT2B CHD1L FNBP1 DCTN2 PHIP MIOS SCMH1 GPALPP1 MIGA1 DDIAS FGF13 TMUB2 DPY19L3 CDC25B NRDC CPNE1 PTGER3 TMEM39B PIGF PIMREG BCS1L NSUN4 NIPA2 SMC5 RCOR3 TESK1 ATF2 TOP3A ACSF3 AACS EED ZNF655 TMEM234 EHMT1 PAQR5 BRAT1 DDX3X STX16 MAD1L1 TMEM106B INTS1 SETD5 MATCAP1 FUBP3 SRSF11 RRN3 TRIM26 HMGN1 APRT MPI DIS3L2 DEAF1 SPOP OBSL1 APP NUDCD3 ELOC THUMPD2 INO80E GRK2 PRPF40A SLC25A19 TMEM18 ZNF616 LCMT1 HYCC1 DPP7 DMPK KYAT3 NADK SSH1 IFT172 RSRC2 MTA1 FAM229B LAS1L TM7SF3 NKAPD1 SEC16A NDUFAF5 IDE PPIL3 RPP40 DLG1 ZNF75A ENTREP3 WDR73 MTHFSD EPS15L1 RHOT2 TASOR2 TOMM34 FASTK SEPTIN2 WDFY3 RPS6KB2 CD151 MAP4K4 ZNF568 TMEM222 TRMU ELK1 FPGS ZNF512B PPIE CCZ1B TMEM50B TERF1 TBC1D24 SYNPR RNH1 CREBZF POLM SKA2 POLG TTF2 TTC13 BAHCC1 SLC9A5 XRN1 TTC9C COPS7A C2CD5 PTPRS FAM204A SLC25A26 AEBP1 TRO SLC9B2 LEPROT ALAS1 UPF3A SAT2 MOGS NCS1 GSTP1 MARK2 IFT80 GNL2 IQCK PLEKHJ1 UBE2I NT5C3A GALNT11 MTMR14 RBM33 PRR3 ZFAND1 PTK2 SEC31A COX10 PALD1 POMZP3 FAHD2A VPS26C APTX XG B4GALT4 AP4M1 MYO9B FAT4 CLSTN1 MYCBP2 CBLL1 GGA1 RHOT1 TRIOBP VPS29 PPFIA1 ZNF384 SLC38A9 GUF1 MAN2A2 NAA25 FLOT1 TCF12 YWHAZ NISCH PREB ZFTA MCM3 PARP8 WDR91 TPD52L2 PPT2 TMEM68 AZIN1 ITPA JMJD4 STX2 DUS3L GOLGA2 POFUT2 PBRM1 TATDN3 COG4 RMDN1 CELF1 SBF1 ACSL4 ST3GAL1 QDPR PTDSS2 ELP2 ATXN7L2 ATP11C FBXL3 ELN NOL6 CLASRP BRD9 TRRAP ZZEF1 RLIG1 R3HDM1 GPR137 METTL8 TRA2A STRBP RFFL RPL17 ZC3H7A ZFYVE16 OSBPL9 CCP110 REEP5 GTF2H2C CCNL2 MINK1 IBTK TNFRSF1A CCDC138 PUF60 CCDC14 CDK16 PYCR1 MFSD12 CCNL1 PTS BRSK2 COPB2 PALLD BCL11B SLC39A9 C1orf35 FIP1L1 MEIOB FBXW4 CDCA3 VPS18 BEX4 EGLN1 VARS2 PRC1 WARS1 GTPBP1 PEG3 USP34 NCOR1 HAUS2 SPTBN2 MBNL1 ECHDC1 TARBP2 FAM219B PCCA BDP1 BBIP1 SCOC VPS13D TRAK2 GGA3 KCTD20 CDR2 FASTKD4 C6orf136 MIB2 ABCD4 ZDHHC13 EFHC1 IRAK4 LCORL ATM CTSC TRIM28 AMPD2 WDR90 AK2 PIGQ RPL7L1 TMEM183A KIF22 PPP1CA AP3D1 ZNF91 MLLT6 SCLY LETMD1 CLK1 FBXW9 CARD8 STARD3 HS1BP3 TOP2B AKIP1 SPIN1 OGT USP3 CSNK1D RBM39 SAMD11 NSD2 PROK2 PHF21A CGREF1 MAP4 ARFGAP2 ZNF561 CCDC171 TRIP6 PCNT TMBIM6 FOXM1 ZNF532 TONSL TSSC4 FAM3A HJURP COQ5 KIF20A CCNDBP1 DDX17 TARBP1 PPP4R3A TPP2 ILF3 EDEM2 EXOC7 STAMBPL1 RO60 MRPS18A TTC17 RNPS1 ANKRD52 MBD1 SREBF1 FLOT2 CIRBP STK16 ATXN2L PRKRIP1 HNRNPA2B1 SNRPA1 BIN1 SOX6 BARD1 USP13 C2CD2L RWDD2B TPRA1 DZIP1 RNF31 FKBP7 HYCC2 PEX5 CLPTM1 GPBP1 TNFSF13B ULK1 RBM10 EP400 VPS13B GLUD1 RNF170 SS18 ZNF362 SUMF2 ACD TNK2 PICALM CHTF18 DGKZ MTX1 ERICH1 PRPSAP2 KDM6A NSMF ARPP19 BRD8 MKI67 SLC20A2 CARM1 GPR153 CAAP1 DNM2 ACACA SLC20A1
